Paper: PMC9710143 (part 2 of 2)
Source: Rummagene, which extracts columns of genes from supplementary tables. Genes are given as human symbols even where the study used another organism, and not in the table's order.

Column: 40478_2022_1470_MOESM5_ESM.xlsx-niaaaascore_olig_promoters_CBM-external_gene_name
Genes (553): AAR2, ABHD16A, ABTB1, ACAD8, ADAMDEC1, ADAP1, ADCK1, ADHFE1, ADNP2, ADPRHL1, AHDC1, ALKBH6, ANAPC15, ANKRD60, ANKRD65, ANP32B, ANXA4, AP2S1, APH1B, APIP, APOL6, APPL1, AQP12A, ARF4, ARHGDIG, ARHGEF15, ARSK, ATAT1, ATG4C, ATP2C2, AXL, B3GALT4, BARD1, BBS7, BCL11A, BDP1, BFSP1, BLOC1S4, BOD1, BRI3BP, BTBD10, BTBD3, C11orf97, C2CD2, C2orf76, C2orf80, C8orf34, C8orf76, CACNG1, CAMTA2, CAPN12, CAV3, CBX2, CCDC126, CCDC40, CCDC43, CCND2, CD247, CDC6, CDK11A, CDK14, CDKAL1, CDS2, CELF4, CELSR3, CENPE, CERS5, CFAP20, CFAP276, CFI, CGA, CHAD, CHL1, CIMIP2B, CIMIP5, CINP, CLDND1, CLEC17A, CLEC3A, CLIC1, CNEP1R1, COL13A1, CORT, COX16, CPSF7, CPT1A, CRISP1, CSNK2B, CTSZ, CTTN, CXCL13, CYP2A13, DACT1, DACT2, DARS2, DBI, DCAF10, DCLK2, DDX4, DDX47, DHDDS, DHX35, DIS3, DLEU7, DNAI4, DOLK, DPH2, DPP8, DPY19L4, DSTN, DYRK1B, ECRG4, EDF1, EFHC1, EIF4G3, ELAPOR1, ELF2, ELL, EPAS1, EPC1, ERBB3, ERICH6, ERVW-1, ESYT3, ETFB, EXOC3L4, EXOSC4, F11, FAM124B, FAM13A, FAM168B, FAM20A, FAM24A, FAM8A1, FANCA, FBN1, FBXO7, FERMT2, FIGNL1, FLAD1, FOXA3, FOXD2, FOXP4, FSHR, FUBP3, FXR1, FXYD5, FYTTD1, GADD45A, GAL3ST3, GAPVD1, GARIN1B, GARRE1, GASK1B, GBP7, GFM1, GHRH, GMIP, GON4L, GORASP1, GRM2, GSPT1, GTF2E1, GUCA1C, GUCD1, GUCY2C, HAX1, HDHD2, HEG1, HESX1, HHATL, HIGD1A, HLA-DQB2, HMGCS1, HNF4A, HNMT, HOXC5, HP1BP3, HS3ST2, HSPE1, HSPE1-MOB4, IFRD1, IFT25, IFT27, IGBP1C, IL18RAP, IL31RA, IQCC, IQCF6, IQGAP2, ITGB1, ITGB8, ITIH1, IVD, IVNS1ABP, JAML, JAZF1, KAT14, KBTBD3, KCND3, KCNE1, KCNE3, KCNE4, KCNK7, KDM1A, KDM5B, KIF13B, KIF18B, KIR3DL2, KLB, KLF1, KLF15, KLHL17, KLHL36, KMT2B, KRT72, KRTAP2-4, KRTAP5-6, KRTCAP2, LASP1NB, LAX1, LCLAT1, LDLRAD2, LECT2, LIF, LIMK2, LIN7A, LIPT1, LRRC34, LRRC72, LSM10, LTBP2, LYPD6B, LYSMD1, LZTS2, MACROD2, MBD3, MBNL2, MBTD1, MCM4, MEPCE, METTL25B, METTL5, MGAT5, MGME1, MICA, MIER1, MINPP1, MISFA, MKI67, MKNK2, MMP15, MMP20, MON1B, MPHOSPH6, MPND, MPST, MPZL3, MRGPRF, MRPS12, MRPS6, MSH6, MSMO1, MT1M, MTAP, MTBP, MTMR12, MTRFR, MYH1, MYL2, MYOD1, NAB1, NAGK, NANOGNB, NAT1, NCOA3, NDRG4, NDUFA12, NDUFV1, NETO2, NEURL3, NEUROD4, NGDN, NKTR, NLRC5, NLRP14, NMB, NME9, NMI, NOC2L, NOMO1, NOX5, NPTN, NR1H3, NRCAM, NSL1, NT5M, NUAK1, NUP188, NUP54, NXPH1, OC90, OPRK1, OR13J1, OR1F1, OR2A14, OR2G3, OR2J1, OR2V1, OR4C6, OR4D1, OR4F6, OR51B4, OR51I1, OR51M1, OR51Q1, OR5B12, OR6K2, OR6X1, OR7C2, ORMDL1, OS9, OSBPL5, OTUD6B, P2RY12, PAX8, PCCA, PCDHB4, PCDHGA10, PCP2, PDIK1L, PET117, PEX11A, PGK2, PHIP, PHKG2, PHYHD1, PHYHIP, PIANP, PIBF1, PIP4K2C, PKHD1L1, PKLR, PLK4, PLK5, PMCH, PMS1, POLR1G, PPP1R13L, PPP1R17, PPP1R18, PPP1R36, PPT2, PRCD, PROB1, PRR30, PSAP, PSRC1, PTGES2, PTGES3L, PTGES3L-AARSD1, PTPRB, RABGAP1, RAC2, RALGAPA2, RALGPS2, RAPGEF4, RASL12, RBL1, RGL1, RGS11, RILPL1, RND1, RNF7, RNFT2, RPL17, RPL27, RPRD1A, RPS3A, RPUSD4, RTN2, RUNDC1, RWDD3, SACK1D, SACK1E, SAMSN1, SATB2, SCARF2, SCNM1, SDAD1, SDHAF1, SEC14L2, SECTM1, SENP1, SERTAD3, SETX, SF3B2, SGSM3, SH2D3C, SH3GLB2, SHOC1, SIK1, SIN3B, SIVA1, SLC12A3, SLC12A7, SLC16A3, SLC17A2, SLC25A18, SLC26A1, SLC27A3, SLC29A2, SLC2A10, SLC30A10, SLC38A2, SLC5A3, SLC5A5, SLC66A3, SLC71A2, SLC7A8, SLC9C1, SMARCA2, SMARCA5, SMCO1, SMYD5, SNAPC5, SNX24, SNX9, SOCS2, SOS2, SPATA16, SPATC1L, SPICE1, SPINK6, SPIRE2, SPO11, SPOPL, SPRING1, SPRR3, SRGN, SRP14, SRP72, SRSF5, SSR3, SSU72, STAP2, STMN2, STOML2, STRIT1, STRN4, STYXL1, SUGT1, SULT1C2, SUMO2, SWT1, SYCN, SYT11, TAB2, TAOK1, TAS2R41, TATDN3, TBC1D15, TBC1D16, TBC1D22B, TECPR2, TEKT4, TEX19, TEX46, TGOLN2, THAP2, THOC6, TINF2, TIPE2, TM2D1, TMCO2, TMED4, TMEM179, TMEM184A, TMEM217, TMEM220, TMEM223, TMEM253, TMEM35B, TMEM59, TMEM59L, TMIGD3, TMT1B, TNFRSF10B, TNFRSF8, TNKS2, TOP1, TOP2B, TOX2, TP53, TP53AIP1, TP63, TPI1, TPR, TRAK1, TRAP1, TREH, TREML4, TRIM55, TSGA10, TSPO2, TTBK2, TTC5, TUBA3D, TUBB, TUBB8B, TUSC1, UBA5, UBE2Q1, UBE2S, UBE2V2, UBR5, UCP2, UMPS, USP31, USP32, VAC14, VCAN, VN1R1, VPS9D1, WDR45B, WDR93, WDTC1, WFDC6, WT1, XPO6, ZBTB26, ZDHHC20, ZFP57, ZFP69B, ZHX1, ZNF114, ZNF233, ZNF273, ZNF350, ZNF385B, ZNF44, ZNF487, ZNF541, ZNF551, ZNF607, ZNF624, ZNF823, ZNF837, ZNF853, ZNF99, ZNFX1, ZPBP2, ZSWIM4

Column: 40478_2022_1470_MOESM5_ESM.xlsx-niaaaascore_olig_promoters_DG-ensembl_gene_id
Genes (77): ABCG4, ARL11, ASPN, ATF2, ATP9B, AVP, BATF, C1QTNF1, C21orf91, C3orf18, CCL26, CCT8L2, CEBPZ, CST9L, DDB2, DNAJC13, DNAJC5G, DNASE1L2, E2F6, EI24, ERVV-1, EXOSC2, FBXO46, GRM6, GUCA2A, HDHD2, HPS1, IGFN1, IGSF23, INAFM1, INTS10, KCNK18, KIAA0319, KYNU, LRRC14, LYZL2, MUCL1, MYH9, MYOD1, NDUFAF7, NUAK2, OR10G2, OR10P1, OR8K1, P2RY11, PFKFB2, PLCXD3, PLEKHJ1, PPP3R2, PUF60, RABGAP1L, RARB, RCBTB1, RDH10, RNF175, SHROOM1, SLC16A5, SLC18A2, SLC30A3, SLC34A2, SMAD9, SPP1, SRI, SSH3, SYNJ1, TGIF2, TGM3, THPO, TNN, TNNT3, TRDN, TSHB, UNC50, VSIG2, ZNF446, ZNF48, ZSCAN5C

Column: 40478_2022_1470_MOESM5_ESM.xlsx-niaaaascore_olig_promoters_DG-external_gene_name
Genes (79): ABCG4, ARL11, ASPN, ATF2, ATP9B, AVP, BATF, C1QTNF1, C21orf91, C3orf18, CCL26, CCT8L2, CEBPZ, CST9L, DDB2, DNAJC13, DNAJC5G, DNASE1L2, E2F6, EI24, ERVV-1, EXOSC2, FBXO46, GRM6, GUCA2A, HDHD2, HPS1, IGFN1, IGSF23, INAFM1, INTS10, KCNK18, KIAA0319, KYNU, LRRC14, LYZL2, MUCL1, MYH9, MYOD1, NDUFAF7, NUAK2, OR10G2, OR10P1, OR2AG1, OR8K1, OTUD7B, P2RY11, PFKFB2, PLCXD3, PLEKHJ1, PPP3R2, PUF60, RABGAP1L, RARB, RCBTB1, RDH10, RNF175, SHROOM1, SLC16A5, SLC18A2, SLC30A3, SLC34A2, SMAD9, SPP1, SRI, SSH3, SYNJ1, TGIF2, TGM3, THPO, TNN, TNNT3, TRDN, TSHB, UNC50, VSIG2, ZNF446, ZNF48, ZSCAN5C

Column: 40478_2022_1470_MOESM5_ESM.xlsx-niaaabscore_astro_promoters_CG-ensembl_gene_id; 40478_2022_1470_MOESM5_ESM.xlsx-niaaabscore_astro_promoters_CG-external_gene_name
Genes (10): B4GALNT4, C1orf94, CD300C, CSF1, CSMD2, FBLIM1, NDUFA5, PLXNB1, SLC18A2, XRCC5

Column: 40478_2022_1470_MOESM5_ESM.xlsx-niaaabscore_neuron_promoters_CG-ensembl_gene_id; 40478_2022_1470_MOESM5_ESM.xlsx-niaaabscore_neuron_promoters_CG-external_gene_name
Genes (549): A1CF, A4GALT, ABCG5, ABCG8, ABI3BP, ACSM1, ADAM10, ADAMTS12, ADCY3, ADGRE5, ADGRG1, ADI1, ADORA1, ADRB3, AEBP2, AGBL4, AGTRAP, AICDA, ALG2, AMOTL2, ANGPT4, ANKRD17, ANTXR1, ANXA4, AP4S1, APC2, APOBEC3C, APOBEC3D, APOC4, APOD, AQP4, ARL6IP1, ASB8, ASCC1, ASTL, ATG13, ATG2A, ATG4D, ATOH1, ATP1B2, ATP2C1, ATP5PD, ATP6V0A1, B3GNT7, BARHL1, BAZ2B, BCHE, BEND5, BLZF1, BPI, BRAT1, C10orf120, C16orf89, C19orf38, C1QL2, C1QTNF4, C5orf15, C6orf118, C6orf47, C8G, CA3, CACNA1C, CACNA2D2, CACNG4, CACNG5, CACNG8, CALCA, CALCR, CARD8, CARD9, CASKIN2, CASP7, CASZ1, CCDC122, CCDC159, CCDC34, CCDC87, CCL2, CCS, CD302, CDC14A, CDC20, CDH16, CDK2, CDK5, CDK5R1, CDRT15L2, CENPT, CEP120, CEP43, CEP97, CFAP157, CFAP251, CHD5, CHIT1, CHMP2A, CHRNA4, CHST9, CIDEA, CIMIP2A, CIMIP5, CISH, CKMT2, CLDN14, CLDN19, CMC2, CNOT12, CNPY1, COL5A1, COL8A1, COMMD4, COPS6, CORO7-PAM16, COX7A2L, CPTP, CRHR2, CRMP1, CRTAP, CRYBA1, CRYBB3, CS, CSF1, CSNK2B, CST9, CTLA4, CUL5, CX3CL1, CXCL14, CXXC1, CYP4X1, CYP4Z1, DAAM2, DAPK1, DBX1, DCAF8, DCUN1D5, DENND11, DENND6A, DHRS12, DHX35, DKKL1, DMBX1, DMKN, DMPK, DMWD, DNAI1, DNAJB9, DNAJC6, DNAJC7, DNAJC8, DNMT3B, DOCK6, DPEP2NB, DPP4, DSPP, DTHD1, DUOXA1, EBF4, ECEL1, EEIG1, EGLN2, EMC10, EMILIN1, EMP1, EPM2A, EPOR, ERAP2, ERC2, ERCC5, ERMN, ESPN, ETF1, F5, FA2H, FAIM, FAM174B, FASTK, FBLIM1, FBXO21, FGF2, FGF3, FHIT, FLI1, FNDC11, FRAT1, FRRS1, FSCN1, FZD2, GABRR3, GANAB, GAPDH, GFPT2, GGA2, GIGYF1, GJC2, GLIPR1L1, GLYCTK, GNB2, GNG13, GOLGA4, GPR39, GPR87, GPR88, GRIA2, GRK4, GRM6, GTSF1L, GUCY1A2, GYPC, H3-3A, HES3, HEXIM2, HGSNAT, HMCN1, HMOX1, HOOK3, HOXB1, HOXB9, HPSE2, HRCT1, HROB, HS3ST3A1, HSPA14, HSPB1, HTR3A, HVCN1, HYAL2, IER5L, IFT46, IL17RB, IL1B, ILRUN, INPP4B, INPP5A, INTS11, IPCEF1, IZUMO4, JCAD, JMJD8, KATNAL1, KATNBL1, KCNJ13, KCTD4, KCTD5, KDELR3, KIAA0930, KIF3A, KLC4, KLHL25, KLK10, KPNA6, KRT36, KRTAP12-2, KRTAP4-1, KRTAP5-5, KRTAP9-8, LAMA5, LAMB1, LCAT, LCN9, LDLRAD3, LEO1, LGI2, LGMN, LIG4, LIME1, LINGO3, LMAN2, LMBR1L, LOXL1, LRIT2, LRR1, LRRC30, LRRC4C, LRRC53, LRRC55, LSR, LTK, LUM, LYVE1, LZTS2, MAB21L1, MAMDC4, MAN2A1, MAP3K7, MAPDA, MAPK8IP2, MAST2, MCC, MCM7, MCRIP1, MDC1, MED31, MEGF6, MEI4, MEOX2, MESP2, METTL4, MIDEAS, MIF4GD, MKS1, MLLT10, MPG, MRC2, MREG, MRPL18, MRPS17, MSRB2, MT3, MTDH, MUC5AC, MVP, MYLK2, MYMK, MYO15A, MYO18B, MYO9A, MYOD1, NAA15, NACC2, NAGLU, NAGS, NAT1, NAT14, NAV1, NAV3, NCKAP1L, NDNF, NDRG3, NDUFB7, NEU2, NEUROD4, NKD1, NKPD1, NOTCH3, NOTUM, NPB, NPM1, NPR2, NR4A3, NTF4, NTN3, NUAK2, NUDT13, NUMB, NUP210L, NUP35, NWD1, OBSCN, OLIG2, OR2B3, OR4D2, OR4F6, OR52B2, OR6C65, OR6M1, ORMDL3, OXA1L, PANX3, PCNT, PDPN, PELI2, PES1, PFN2, PGLS, PHF20, PIK3CG, PIP5KL1, PITPNA, PKM, PLCD4, PLCH1, PLEKHO1, PLPPR1, PLPPR3, PLS1, PNPLA8, PODN, POLR2I, PPIF, PPP1R13B, PPP1R14A, PPP2R5B, PREPL, PRKCQ, PRM3, PRMT6, PSMB4, PSME1, PSMG3, PTPN3, PTPRN2, PYY, RAB36, RAB40C, RAC1, RACK1, RALGAPB, RAPGEF1, RBM19, RBM39, RBMS3, RBP7, RESP18, RETREG1, RFC1, RFNG, RHBDF1, RHOJ, RHOQ, RHOV, RIC8A, RILP, RNF125, RNF166, ROR1, RPP38, RPUSD1, RSPH14, SACS, SART1, SBF1, SCN5A, SCNN1D, SEC14L3, SELENOW, SEPTIN5, SERPINE1, SFPQ, SGF29, SH3RF2, SHD, SHISA5, SHISAL2A, SLC16A10, SLC25A22, SLC25A48, SLC27A5, SLC2A8, SLC33A2, SLC34A3, SLC44A2, SLC48A1, SLC5A5, SLC61A1, SLC9D1, SLN, SMAD5, SMIM28, SNTG2, SOX18, SPATA1, SPINT1, SPTBN5, SPTLC3, SSB, ST3GAL6, STAC2, STK32C, STK33, STON1-GTF2A1L, STOX1, SYT8, TACC2, TAF12, TBL2, TBXA2R, TBXT, TCEA2, TCN2, TENM2, TET1, TET2, TEX44, TFAP2D, TFAP2E, THAP5, THEM5, TIMP4, TLE6, TMC3, TMED1, TMEM120A, TMEM129, TMEM132A, TMEM210, TMEM232, TMEM268, TMEM33, TMEM50A, TMEM86A, TMEM92, TNNT3, TOP3B, TRAM1, TRIM34, TRIM5, TSC2, TSEN54, TSHR, TSSK4, TTC1, TTC17, TUBB, TULP2, TULP4, TUNAR, TUSC1, UAP1L1, UBALD2, UBAP1L, UBE2E1, UBE2V1, UNC5CL, UQCRC1, USF2, USP30, USP4, VDAC1, VEGFA, VLDLR, VMO1, VN1R1, VNN2, VPS33B, VPS37C, VRK2, WDR45B, WDR64, WNT10A, WNT10B, XIRP2, YIF1A, ZBED3, ZDHHC11, ZFP2, ZFP3, ZFP69B, ZNF135, ZNF324, ZNF446, ZNF512B, ZNF593, ZNF622, ZNF746, ZNF76, ZPLD1, ZSCAN10, ZSWIM8

Column: 40478_2022_1470_MOESM5_ESM.xlsx-niaaabscore_neuron_promoters_DG-ensembl_gene_id; 40478_2022_1470_MOESM5_ESM.xlsx-niaaabscore_neuron_promoters_DG-external_gene_name
Genes (51): ABCG4, AGPAT2, AP3B2, ARHGAP35, ARL11, BEGAIN, C1orf146, CABP2, CARD9, CPNE7, DIS3L2, DMAP1, DOC2A, EFCAB6, FRG1, GMIP, GSC2, H3Y2, KCNK16, KLF11, LGALS13, LPIN1, METRN, MIIP, MOB2, MUCL1, NMRK2, NSA2, OBSL1, OR2M3, PAX3, PHPT1, PLA2R1, PTGIS, RAB5C, RNF138, RNH1, RRAGC, S100A13, SERINC2, SF3B2, SLC25A34, SUMO1, SYT8, TMEM129, TMEM52, TMPRSS6, TNS1, VWCE, ZDHHC11, ZNF446

Column: 40478_2022_1470_MOESM5_ESM.xlsx-niaaabscore_oligo_promoters_CG-ensembl_gene_id
Genes (206): ACTBL2, ADAMTS14, AP3B2, APOA2, APOBEC3C, APOBEC3D, APOF, AREL1, ARHGEF2, ARL13B, ATP6V0D1, AZIN1, B4GALNT4, B9D2, BCHE, BLTP2, BMPR1B, BRAT1, BTBD16, C1orf54, C1orf94, C9orf153, CA7, CA8, CASP7, CATIP, CBLN3, CBR1, CCDC116, CCDC59, CCDC89, CDH10, CEL, CENPS, CENPS-CORT, CEP120, CFAP92, CHCHD5, CHRNA4, CHRND, CINP, CLEC3A, CLPSL2, CMKLR1, CNPY1, CPNE7, CRYAA, CSMD2, CSNK2B, CTSS, CYP4Z1, DDHD2, DEFA5, DEPP1, DMBX1, DOCK10, DOCK6, DPM1, DRC8, EBF2, ELF1, ELN, ELSPBP1, EMILIN1, EPHA7, EPOR, ERCC5, EXOC4, EYA1, FADS6, FAM170B, FBXW2, FGL1, FGL2, FLT1, FOXE3, FRRS1, GALNT1, GBA2, GEMIN2, GHITM, GJC1, GJC2, GPA33, GPR15, H3-3A, HERC4, HIPK4, IFRD1, IGFN1, IL17RA, IL3, IMPG1, INSL5, INTS4, IQCN, IRAK1BP1, IRF2, KCNE1, KCTD5, KDM3A, KIF3C, KLF15, KRT19, KRT37, KRT80, KRTAP1-4, KRTAP2-3, LCTL, LEF1, LENEP, LGALS3BP, LMOD3, LPAR2, LRRC55, MAGEL2, MAP1LC3B2, MAT2B, MED19, MEOX1, MKS1, MPG, MRFAP1L2, MRPL53, MUC2, NAA20, NAV1, NAV3, NDUFA7, NECAP1, NOX3, NPC1L1, NR4A3, NUDT8, OR2B3, OR4A47, OR4C15, OR4D10, OR4D2, OR52M1, ORMDL3, OSBPL5, PATJ, PCGF1, PDCD4, PDGFRB, PES1, PGLS, PHF7, PHKG1, PITPNM1, PKN1, PTK7, PTP4A2, PUS3, RASSF4, REC114, REDIC1, RFXAP, RHBDF1, RHNO1, RNF169, S100A13, SERPINE1, SGCD, SGF29, SH3BP4, SIGLEC11, SLC17A8, SLC18A2, SLC1A2, SLC25A21, SLC27A5, SLC35E4, SLC5A10, SMIM15, SPICE1, SPMIP8, SPRYD4, SRI, SSBP1, SSPN, STK33, STX11, STYXL2, TCN2, TERF1, TEX51, TMEM215, TMEM219, TMEM268, TMEM86A, TMEM87B, TMX2, UBAP1L, VRK2, WBP4, WNT10B, XCR1, XRCC5, ZNF585B, ZNF607, ZNF641, ZNF672, ZNRF4, ZSCAN4

Column: 40478_2022_1470_MOESM5_ESM.xlsx-niaaabscore_oligo_promoters_CG-external_gene_name
Genes (205): ACTBL2, ADAMTS14, AP3B2, APOA2, APOBEC3C, APOBEC3D, APOF, AREL1, ARHGEF2, ARL13B, ATP6V0D1, AZIN1, B4GALNT4, B9D2, BCHE, BLTP2, BMPR1B, BRAT1, BTBD16, C1orf54, C1orf94, C9orf153, CA7, CA8, CASP7, CATIP, CBLN3, CBR1, CCDC116, CCDC59, CCDC89, CDH10, CEL, CENPS, CENPS-CORT, CEP120, CFAP92, CHCHD5, CHRNA4, CHRND, CINP, CLEC3A, CLPSL2, CMKLR1, CNPY1, CPNE7, CRYAA, CSMD2, CSNK2B, CTSS, CYP4Z1, DDHD2, DEFA5, DEPP1, DMBX1, DOCK10, DOCK6, DPM1, DRC8, EBF2, ELF1, ELN, ELSPBP1, EMILIN1, EPHA7, EPOR, ERCC5, EXOC4, EYA1, FADS6, FAM170B, FBXW2, FGL1, FGL2, FLT1, FOXE3, FRRS1, GALNT1, GBA2, GEMIN2, GHITM, GJC1, GJC2, GPA33, GPR15, H3-3A, HERC4, HIPK4, IFRD1, IGFN1, IL17RA, IL3, IMPG1, INSL5, INTS4, IQCN, IRAK1BP1, IRF2, KCNE1, KCTD5, KDM3A, KIF3C, KLF15, KRT19, KRT37, KRT80, KRTAP1-4, KRTAP2-3, LCTL, LEF1, LENEP, LGALS3BP, LMOD3, LPAR2, LRRC55, MAGEL2, MAP1LC3B2, MAT2B, MED19, MEOX1, MKS1, MPG, MRPL53, MUC2, NAA20, NAV1, NAV3, NDUFA7, NECAP1, NOX3, NPC1L1, NR4A3, NUDT8, OR2B3, OR4A47, OR4C15, OR4D10, OR4D2, OR52M1, ORMDL3, OSBPL5, PATJ, PCGF1, PDCD4, PDGFRB, PES1, PGLS, PHF7, PHKG1, PITPNM1, PKN1, PTK7, PTP4A2, PUS3, RASSF4, REC114, REDIC1, RFXAP, RHBDF1, RHNO1, RNF169, S100A13, SERPINE1, SGCD, SGF29, SH3BP4, SIGLEC11, SLC17A8, SLC18A2, SLC1A2, SLC25A21, SLC27A5, SLC35E4, SLC5A10, SMIM15, SPICE1, SPMIP8, SPRYD4, SRI, SSBP1, SSPN, STK33, STX11, STYXL2, TCN2, TERF1, TEX51, TMEM215, TMEM219, TMEM268, TMEM86A, TMEM87B, TMX2, UBAP1L, VRK2, WBP4, WNT10B, XCR1, XRCC5, ZNF585B, ZNF607, ZNF641, ZNF672, ZNRF4, ZSCAN4

Column: 40478_2022_1470_MOESM5_ESM.xlsx-norm_-_CIND_astro_promoters_ERC-ensembl_gene_id; 40478_2022_1470_MOESM5_ESM.xlsx-norm_-_CIND_astro_promoters_ERC-external_gene_name
Genes (6): CTDSPL, GSKIP, IL36R, PTCD2, SLFN11, TSFM

Column: 40478_2022_1470_MOESM5_ESM.xlsx-CIND_-_D_bulk_promoters_CA1-ensembl_gene_id; 40478_2022_1470_MOESM5_ESM.xlsx-CIND_-_D_bulk_promoters_CA1-external_gene_name
Genes (377): A1CF, AAK1, ABI1, ABI3BP, ABL1, ACOT2, ACTA1, ADAMTS4, ADGRB2, AEBP2, AKR1C1, AKR1C4, ALDH8A1, ALDOB, ANKRD65, ANO3, APLP2, ARHGEF39, ARHGEF4, ASAP1, ASB14, ATAT1, ATOH8, AZIN1, BAAT, BCAM, BCR, BFSP2, C10orf62, C10orf90, C18orf54, C18orf63, C1QTNF1, C1QTNF5, C1QTNF8, C1orf198, C2CD4D, C4orf54, C5orf15, C8A, CA14, CABLES1, CAMK2N1, CARNS1, CBS, CCDC136, CCDC190, CCDC192, CCL26, CCM2, CCNE2, CCR2, CCT3, CD19, CDC42EP1, CDK2, CDK3, CDRT15, CEP128, CEP295NL, CFAP54, CHADL, CHIT1, CHRNA3, CHRNA4, CHRNG, CILP, CIMIP2B, CLCN1, CLDN14, CLEC14A, CLEC2A, CLEC4E, CNDP1, CNGB3, CNTN1, COL20A1, CPA5, CPB1, CPE, CPNE2, CRYZL1, CSRNP1, CTRB1, CTSB, CYB561D1, CYP4Z1, CYTIP, DAB2IP, DAPK1, DCN, DDB2, DDX17, DEFA5, DENND1C, DHDH, DIO2, DIPK1B, DISP2, DLK2, E2F4, EBNA1BP2, EGFL8, ELMO2, ELSPBP1, EMP1, ENTHD1, ENTPD1, EPHA4, EPN1, ERGIC1, ERLN, EVI2A, EXPH5, FA2H, FAM124B, FAM180B, FAM181A, FAM209A, FBLIM1, FES, FGF19, FLRT1, FOSB, FOXN4, GABRG3, GALNT5, GAST, GINS3, GJB5, GJD3, GNB5, GNPAT, GNRH2, GPBAR1, GPR17, GPR31, GPRIN1, GPX3, GPX5, GRHL3, GUCA1A, HBG2, HEY1, HPGD, HPN, HSP90AA1, HSPA5, HYKK, IFNL1, IGSF3, IHO1, IL3, INMT, INSC, INTS14, IQCN, IZUMO1, KCNAB1, KCNJ13, KLC1, KLHL38, KRT25, KRT37, KRT39, KRTAP13-3, KRTAP23-1, KRTAP4-5, KRTAP5-9, KRTAP9-2, LAMA4, LCE3E, LDB3, LEFTY2, LGALS3, LGALS3BP, LGI3, LHFPL3, LHX3, LIME1, LIPE, LPA, LRRC71, LRRN2, LZTFL1, MAST2, MB21D2, MCFD2, MFRP, MIEN1, MIMS2, MLST8, MME, MMRN1, MOG, MPG, MRPS23, MSH6, MSR1, MT1G, MYADM, MYO15B, NADK, NAPG, NAT1, NAT8, NCKIPSD, NDUFS2, NEB, NFAM1, NFKBIB, NHLH1, NID1, NINJ2, NIPAL4, NOL3, NOX3, NPS, NPSR1, NPTX1, NPVF, NT5C1B, NT5C1B-RDH14, NTN3, NUAK2, NUP107, NUP54, OCIAD1, OLFML1, OMD, OMG, OPALIN, OR10A2, OR52I2, OR5A2, OR8H3, OS9, PABPC1, PARP12, PDCD1, PDIA6, PGAP6, PGPEP1L, PITPNM2, PKD1L1, PLAC8L1, PLCH2, PLLP, PLPPR1, PLTP, PMP2, PMP22, POLR2H, PPP2R2D, PRDX1, PRPF39, PRR5, PRR5L, PRSS23, PRSS3, PRSS54, PRX, PSPN, PSTPIP1, PTGDS, PTHLH, PVRIG, QRSL1, RACK1, RARB, RASAL3, RASSF2, RBFA, RCCD1, RFTN2, RHBDF1, RHBDL2, RHBG, RHEBL1, RHO, RHOQ, RIMS4, RIN2, RIPOR3, RND3, RNF125, RNF148, RORB, RPAP1, RPL31, RRS1, RTN4IP1, RTP2, S100A3, S100B, SAG, SCFD1, SCGB2A1, SEMA4B, SEMA4C, SERPINA9, SERPINE1, SERPINE3, SGCG, SHD, SHF, SIK2, SLC16A4, SLC22A14, SLC35G2, SLC38A8, SLC44A5, SLC47A2, SLC4A8, SMARCB1, SMIM28, SMIM3, SNAPIN, SNED1, SOX10, SP140, SPACA3, SPART, SPATA13, SPMIP8, SPPL2C, SRARP, SRRD, STAB2, STAT5A, STEAP2, STK31, STRIP2, SUDS3, SUMO2, TAS2R50, TBPL2, TLR1, TLR6, TMBIM6, TMEM125, TMEM278, TMEM39B, TMPRSS5, TMUB1, TMX1, TNFRSF17, TNFSF4, TNN, TP63, TRDMT1, TREML1, TRIM17, TRIM42, TRIM62, TSSK4, TULP4, UGT3A1, UGT8, UNC119B, UQCC5, VEGFA, VGLL4, VRK2, VWA1, VWF, WFDC10B, WFDC13, WIPI2, ZAP70, ZBTB1, ZNF366, ZNF418, ZNF549, ZNF688, ZNHIT1, ZSCAN10

Column: 40478_2022_1470_MOESM5_ESM.xlsx-normal_-_D_neuron_promoters_ERC-ensembl_gene_id; 40478_2022_1470_MOESM5_ESM.xlsx-normal_-_D_neuron_promoters_ERC-external_gene_name
Genes (6): IFIT1, MRPS17, NIPSNAP2, SNX2, SVEP1, TAF1A
